Paper: PMC9446235
Source: Rummagene, which extracts columns of genes from supplementary tables. Genes are given as human symbols even where the study used another organism, and not in the table's order.

Column: Table_4.xlsx-SupTable4_7_26-Unnamed_2
Caption: both clusters 5 and 6, whereas it was unidentified in the other clusters ( **Supplementary Table 4**)  Click here for additional data file
Genes (26): BTG1, CCL4, CD52, CTSW, CXCR4, DUSP2, FOSB, GAPDH, GZMA, GZMB, GZMH, GZMK, HLA-DPB1, HLA-DQA1, HLA-DRA, HLA-DRB3, IFNG, JUN, JUNB, KLRB1, KLRK1, LGALS1, NCOR2, NKG7, PIK3IP1, PRDM1

Column: Table_4.xlsx-SupTable4_7_26-Unnamed_7
Caption: both clusters 5 and 6, whereas it was unidentified in the other clusters ( **Supplementary Table 4**)  Click here for additional data file
Genes (46): BIN2, CBLB, CCL4, CCL5, CD3D, CD3E, CD3G, CD69, CD8A, CD8B, CST7, CTSW, CXCR3, CXCR4, DUSP1, DUSP2, DUSP4, FOSB, GZMA, GZMB, GZMH, GZMK, GZMM, HLA-C, HLA-DPA1, HLA-DRA, IER5, IFNG, IL32, IL4R, ITGAL, ITGB2, JUN, JUNB, KLRB1, LAIR2, LAT, LEF1, LGALS3, NKG7, PRF1, S1PR1, SPOCK2, STAT5A, TBX21, TSPAN32

Column: Table_4.xlsx-SupTable4_7_26-Unnamed_12
Caption: both clusters 5 and 6, whereas it was unidentified in the other clusters ( **Supplementary Table 4**)  Click here for additional data file
Genes (50): ANXA5, BCL6, BTG1, CCL3, CCL4, CCR1, CD4, CD44, CD69, CXCL8, CXCR4, DUSP1, DUSP2, EGR1, ENTPD1, FOSB, GAPDH, HAVCR2, HLA-A, HLA-C, HLA-DMA, HLA-DMB, HLA-DPA1, HLA-DPB1, HLA-DQA1, HLA-DQB1, HLA-DRA, HLA-DRB3, ICAM1, IER5, IFNG, IFNGR1, IL18, IL23R, IL6R, IRF8, ITGAX, ITGB2, JUN, JUNB, LAT2, LGALS1, LGALS3, LILRB4, NAMPT, PECAM1, TLR2, TNF, TNFRSF1B, VSIR

Column: Table_4.xlsx-SupTable4_7_26-Unnamed_17
Caption: both clusters 5 and 6, whereas it was unidentified in the other clusters ( **Supplementary Table 4**)  Click here for additional data file
Genes (46): BAX, CCL4, CCL5, CD300A, CD3D, CD3E, CD48, CD8A, CD8B, CD9, CST7, CTSW, DUSP2, EGR1, FOXO3, FYB1, GIMAP2, GZMA, GZMH, GZMK, HLA-DMA, HLA-DPA1, HLA-DPB1, HLA-DQA1, HLA-DQB1, HLA-DRA, HLA-DRB3, HMGB2, IER3, IER5, IL32, IL4R, ITGAE, ITGAM, JUN, JUNB, LAP3, NKG7, PIK3IP1, SELL, SELPLG, STAT5A, STAT6, TGFB1, TNFSF10, VNN2

Column: Table_4.xlsx-SupTable4_7_26-Unnamed_22
Caption: both clusters 5 and 6, whereas it was unidentified in the other clusters ( **Supplementary Table 4**)  Click here for additional data file
Genes (25): CD2, CD247, CD3G, CD5, CD6, CD69, CD7, GZMB, GZMK, GZMM, IFNG, IL2RB, ITK, KLRK1, LAG3, LAIR2, LAT, LCK, NCOR2, PRDM1, PRF1, RUNX3, SPOCK2, TBX21, ZAP70

Column: Table_3.xlsx-Sup_Table3_7_25-Unnamed_2
Caption: (TCR-ß) were again approximately more than 1.5-fold compared to Tax301-309-CTLs expressing other repertoires ( **Supplementary Table 3**)  Click here for additional data file
Genes (19): BTG1, CCL5, CD52, CD6, CD8B, CTSW, FOSB, GZMM, HLA-C, HLA-DPB1, HLA-DQA1, HLA-DRB3, IL32, ITGB2, KLRB1, LGALS1, NCOR2, PIK3IP1, PRDM1

Column: Table_3.xlsx-Sup_Table3_7_25-Unnamed_7
Caption: (TCR-ß) were again approximately more than 1.5-fold compared to Tax301-309-CTLs expressing other repertoires ( **Supplementary Table 3**)  Click here for additional data file
Genes (37): BIN2, BTG1, CCL5, CD3D, CD3E, CD6, CD8A, CD8B, CST7, CTSW, CXCR3, DUSP4, FOSB, GAPDH, GZMA, GZMH, GZMK, GZMM, HLA-C, HLA-DPA1, HLA-DQA1, HLA-DRB3, IL32, IL4R, IL7R, ITGAL, ITGB2, KLRB1, LAIR2, LGALS1, LGALS3, NCOR2, PIK3IP1, PRDM1, SPOCK2, TNFRSF1B, TSPAN32
